Gene lists read by software from the paper's tables and supplementary files (Rummagene). Names were converted to human gene symbols, whatever the organism studied; row order is not kept.

Genes (5): C6, CD1A, C5, CD2, CD4
Column: fnins-18-1437358.nxml-Table_3-NLI

Paper: PMC11464447
